Paper: PMC3091721
Source: Rummagene, which extracts columns of genes from supplementary tables. Genes are given as human symbols even where the study used another organism, and not in the table's order.

Column: 1471-2164-11-572.nxml--eQTL
Caption: meat quality traits and with the composite traits, PC2 and PC3 (Tables 2, 3, **4**)  Probe-sets with expression levels that are correlated with principal component 3 and information about their eQTLGene SymbolsROD1PRKAG1UBE2CBPC9orf61BVESRAD23BEGR1RHOBTB3LITAFPREPLSLC3A1UXS1DDX1KCNJ8Rassf3SLC48A1CAPZBBSDC1GRAMD2CLIC5C15orf17LOC100153449MLL5FAM133BC11orf57BACE1DNAJC2CTSCSNHG1BAT2D1YKT6RBM27SPAG7FBXW11ITIH4dJ196E23.2ZFYVE20C10orf59ATP5BTSNOsbpl6TM2D2Agbl3
Genes (38): FBXW11 RAD23B CAPZB SLC3A1 UBE3D BSDC1 PRRC2C TSN SLC48A1 ITIH4 NKAPD1 KCNJ8 PREPL RHOBTB3 YKT6 RNLS PTBP3 PRKAG1 DDX1 RBM27 DNAJC2 KMT2E HTATSF1 TM2D2 RBSN CLIC5 ENTREP1 FAM219B LITAF GRAMD2A FAM133B CTSC SPAG7 POPDC1 ATP5F1B EGR1 BACE1 UXS1
